Paper: PMC12373881
Gene lists read by software from the paper's tables and supplementary files (Rummagene). Names were converted to human gene symbols, whatever the organism studied; row order is not kept.

Column: 41598_2025_Article_16513.nxml-Table_3-Function; 41598_2025_Article_16513.nxml-Table_4-Function; 41598_2025_Article_16513.nxml-Table_5-Function
Genes (10): F5 F11 F8 F12 ATP5PF F9 F3 F10 F7 F2
